Paper: PMC12374308 (part 2 of 2)
Source: Rummagene, which extracts columns of genes from supplementary tables. Genes are given as human symbols even where the study used another organism, and not in the table's order.

Column: 13046_2025_3512_MOESM19_ESM.xlsx-DEGs_LDHi_vs_NC-Gene_Name
Genes (2249): AAR2, AARD, AARS2, AASDHPPT, ABCA2, ABCC2, ABCD1, ABCE1, ABHD13, ABHD14A, ABHD15, ABHD3, ABHD5, ABITRAM, ABTB2, ACADM, ACAT2, ACLY, ACP2, ACP3, ACSF2, ACSL1, ACSS2, ACTL6A, ACTN1, ACTN4, ACTR5, ACTR8, ACTRT3, ACVR2A, ACYP1, ACYP2, ADA, ADAT1, ADGRA3, ADGRE2, ADI1, ADNP, ADO, AFAP1, AGA, AGL, AGPS, AGRN, AHDC1, AHNAK, AHR, AIFM2, AIMP2, AIRIM, AJUBA, AK5, AK7, AKAP17A, AKAP8L, AKIRIN1, AKR1B10, AKR1C1, AKR1C2, AKR1C3, AKT3, AKTIP, ALDH3A1, ALDH3A2, ALDH3B1, ALDH5A1, ALDOA, ALG1, ALG5, ALG6, ALG8, ALKBH3, ALKBH8, ALPP, AMDHD1, AMIGO1, AMIGO2, AMMECR1, AMPD2, ANAPC10, ANAPC7, ANGEL2, ANGPTL4, ANKEF1, ANKRD11, ANKRD37, ANKZF1, ANO1, ANO6, ANO8, ANXA6, AOPEP, AP1AR, AP1S2, AP3M1, AP3M2, AP4E1, APLN, APLP1, AQP11, ARCN1, AREG, ARFGAP1, ARFGAP3, ARHGEF10L, ARHGEF11, ARHGEF17, ARID2, ARID3A, ARID5A, ARL14EP, ARL2BP, ARL4A, ARL4C, ARL4D, ARL6, ARLN, ARMC7, ARMCX5, ARMH3, ARPP19, ARRDC3, ARSD, ARV1, ASAH2, ASAH2B, ASB2, ASF1A, ASMTL, ASPM, ATAD1, ATF1, ATF5, ATG3, ATG4C, ATL2, ATOSB, ATP13A5, ATP23, ATP6V0A1, ATP6V0A2, ATP6V0D2, ATP6V1C1, ATPAF1, ATPSCKMT, ATXN7L3B, AUH, AUP1, AURKC, AVEN, AVIL, B3GLCT, B4GALNT4, BAG2, BAHD1, BBC3, BBS10, BCAM, BCAS2, BCCIP, BCL3, BCL6, BCLAF1, BCLAF3, BEND3, BEND6, BEND7, BEST4, BET1L, BHLHE40, BHMT2, BICRA, BLOC1S2, BLZF1, BMI1, BMP2K, BMP7, BNIP3, BNIP3L, BOLA3, BORCS7, BRAP, BRCA1, BRCA2, BRIP1, BRME1, BRMS1L, BTBD1, BTBD6, BTC, BTG2, BTN3A1, C10orf88, C11orf52, C11orf71, C11orf98, C14orf119, C19orf38, C1GALT1C1, C1GALT1C1L, C1orf216, C1orf53, C1orf54, C1orf56, C1orf74, C2orf15, C2orf42, C2orf81, C3, C3orf38, C3orf62, C5orf15, C5orf22, C5orf24, C5orf34, C6orf120, C6orf62, C7orf25, C8orf33, C9orf152, CA9, CABIN1, CALCOCO1, CAMK1D, CAMP, CAMSAP2, CAPG, CAPN14, CAPN5, CAPN7, CAPZA2, CARD14, CARD6, CARF, CARNMT1, CASD1, CASP14, CASP6, CASP8, CASTOR1, CAT, CATSPERZ, CBARP, CBLC, CBLL1, CCAR1, CCDC107, CCDC136, CCDC138, CCDC142, CCDC183, CCDC43, CCDC59, CCDC89, CCDC97, CCL20, CCL22, CCL28, CCN1, CCN2, CCNA1, CCND1, CCNE1, CCNE2, CCNG2, CCT6B, CD101, CD302, CD58, CD68, CD83, CD99, CDC14A, CDC16, CDC42BPB, CDC42EP3, CDC42SE2, CDC50B, CDC7, CDCA7, CDH3, CDK12, CDK18, CDK7, CDKN1A, CDKN1C, CDPF1, CDT1, CEACAM6, CEBPB, CEBPD, CEBPZOS, CELSR1, CEMIP2, CENATAC, CENPE, CENPK, CENPL, CENPN, CENPO, CENPQ, CENPS, CEP120, CEP15, CEP19, CFAP184, CFB, CFI, CFLAR, CGAS, CGGBP1, CGN, CHAC2, CHAMP1, CHCHD4, CHEK1, CHM, CHML, CHMP6, CHORDC1, CHRNA5, CIAO2A, CIB1, CILK1, CIMAP1B, CIP2A, CISD2, CISD3, CKAP2L, CLCA2, CLCF1, CLCN6, CLDN3, CLEC2B, CLIP2, CLK3, CLMB, CLPSL2, CLSPN, CLYBL, CMIP, CMPK2, CNN2, CNOT6, CNPY4, CNTNAP3, COA3, COA6, COA7, COL13A1, COL18A1, COL1A1, COL4A3, COL4A5, COLGALT1, COMMD10, COMMD2, COMMD3, COMMD5, COMMD8, COMTD1, COPS8, COQ10A, COQ3, CORO7, COX16, COX20, COXFA4L2, CP, CPA4, CPAMD8, CPLANE1, CPSF6, CPSF7, CRAMP1, CRAT, CRCP, CREB3L2, CREB3L4, CREBBP, CREBRF, CRELD1, CRIPT, CROT, CRY2, CRYBG2, CSNK1E, CSRNP1, CSRP1, CSRP2, CST6, CSTA, CSTB, CSTF2, CSTF2T, CSTF3, CT83, CTCF, CTH, CTIF, CTNNBIP1, CTNS, CTPS2, CTSB, CTSL, CTXN1, CUL2, CUL3, CUL5, CUL7, CWC22, CXCL2, CXCL8, CYB561A3, CYB5R3, CYP1A1, CYP1B1, CYP20A1, CYP2J2, CYP39A1, CYP4B1, CYP4X1, CYP4Z1, CYREN, CYTH1, DAB2IP, DAPK1, DAPK2, DAPL1, DBP, DBR1, DCAF13, DCAF16, DCAF17, DCBLD2, DCK, DCLRE1A, DCUN1D1, DCUN1D2, DDC, DDIAS, DDIT4, DDO, DDR1, DDX28, DDX52, DDX54, DDX56, DENND2D, DENR, DEPP1, DGCR8, DGKD, DHCR7, DHDH, DHFR, DHFR2, DHRS2, DHRS7B, DHX29, DHX33, DHX36, DHX9, DIMT1, DIO2, DIPK1C, DIS3L, DKK1, DLAT, DLG4, DLL3, DMAC2L, DMAP1, DMBX1, DNA2, DNAAF4, DNAJA1, DNAJB1, DNAJB5, DNAJC1, DNAJC15, DNAJC19, DNAJC24, DNAJC28, DNAJC30, DNHD1, DNM2, DOCK6, DOK3, DOLK, DOT1L, DPCD, DPH3, DPY19L4, DPY30, DRC8, DSC2, DSCC1, DTD2, DTNB, DTWD2, DTX2, DUSP1, DUSP11, DUSP12, DUSP16, DUSP2, DUSP6, DVL1, DYNC1H1, DYNLL2, DYNLT2, E2F7, ECE1, ECT2, EDN1, EDN2, EEF1AKMT1, EEF2, EEF2K, EEIG2, EEPD1, EFCAB7, EFHD1, EFNA1, EFNA3, EFNB1, EGFR, EGLN3, EGR3, EHD2, EHD3, EIF1AX, EIF2AK2, EIF2AK3, EIF3C, EIF3CL, EIF3D, EIF4B, EIF4G2, EIF5A2, EIF6, ELF2, ELF3, ELK4, ELL3, ELMOD2, ELOC, ELOVL2, ELOVL4, ELP6, EMC7, EML2, ENC1, ENO1, ENO2, ENSA, EOGT, EPC1, EPC2, EPGN, EPHB3, EPHX1, EPHX4, EPS8, EPS8L2, ERBB2, ERCC5, ERCC6L, ERH, ERI2, ERICH5, ERO1A, ERRFI1, ERV3-1, ERVK3-1, ESAM, ESCO2, ESF1, ETFB, ETFRF1, ETS2, EVI5L, EVL, EXO1, EXO5, EXOC7, EXOG, EXOSC2, EXOSC3, EXOSC6, F8A1, F8A3, FAABTP, FAHD1, FAIM, FAM110A, FAM120AOS, FAM13A, FAM13B, FAM162A, FAM167B, FAM169A, FAM193B, FAM20C, FAM228B, FAM241A, FAM241B, FAM43A, FANCL, FANK1, FASN, FASTKD1, FASTKD2, FASTKD3, FASTKD5, FAXC, FBLN1, FBP1, FBXL3, FBXO30, FBXO31, FBXO43, FBXO5, FCF1, FCSK, FDFT1, FDPS, FDX1, FDX2, FECH, FERMT1, FERRY3, FGF2, FGFBP1, FHIP1A, FHL2, FIGNL1, FIZ1, FKBP3, FKBP8, FKBP9, FLNA, FLNB, FLRT3, FLVCR2, FN1, FOS, FOSL1, FOSL2, FOXA1, FOXI1, FOXK1, FOXO6, FOXQ1, FOXRED2, FPGT, FRMD4A, FSAF1, FSCN1, FUBP3, FUCA2, FUNDC1, FUS, FXYD6, FYN, FYTTD1, FZD3, FZD6, G3BP1, GAA, GABPB1, GABPB2, GADD45A, GADD45B, GADD45G, GALNT4, GALR2, GAPDH, GARIN1A, GARRE1, GATC, GBA1, GBE1, GBP2, GCFC2, GCLC, GCLM, GDAP1, GDAP2, GDF15, GEMIN6, GEN1, GFOD1, GFPT1, GGT1, GGT5, GINS3, GINS4, GIPC1, GJB2, GJB3, GLA, GLB1L, GLIS2, GLMN, GLRX2, GLUL, GLYATL2, GMDS, GMFB, GNAS, GNAZ, GNB4, GNE, GNG10, GNG11, GNPDA1, GNPDA2, GOLGA2, GOLGA7, GON7, GPAM, GPANK1, GPAT3, GPATCH4, GPC4, GPHRA, GPHRB, GPI, GPN2, GPNMB, GPR157, GPR158, GPR27, GPR37, GPT2, GRAMD1A, GRB14, GRB7, GRHL2, GRPEL2, GRWD1, GSKIP, GSN, GSTM3, GTF2A1, GTF2H1, GTF2IRD2B, GTF3C6, GTPBP1, GTPBP8, GUCA1B, GUCY1B1, GUF1, GXYLT1, H2AZ2, H4C8, HABP4, HACD2, HAT1, HCAR2, HCCS, HDAC5, HEATR3, HECTD2, HELLS, HENMT1, HERC1, HERC3, HERC6, HERPUD1, HES1, HES2, HEXIM1, HILPDA, HIP1R, HIPK3, HK1, HK2, HKDC1, HLA-B, HMG20B, HMGA1, HMGB3, HMGCL, HMGCR, HMGCS1, HMGN2, HMOX1, HNRNPH1, HNRNPH3, HNRNPU, HOMER1, HOXA10, HOXA11, HOXB6, HOXB7, HOXC9, HR, HS6ST1, HSBP1, HSD17B11, HSD17B7, HSP90B1, HSPA14, HSPA5, HSPA6, HSPBAP1, HSPG2, HSPH1, HTR7, HUS1, HYLS1, ICAM5, ID1, ID3, IDH2, IDI1, IER5L, IFFO2, IFIT1, IFIT3, IFIT5, IFNGR1, IFNGR2, IFT25, IFT46, IFT70A, IGF2BP2, IGFBP3, IGFBP4, IGFBP5, IGFL1, IGSF8, IL17RA, IL17RB, IL18BP, IL1RAP, IL20RA, IL22RA2, IL27RA, ILDR1, IMMP1L, IMPA1, INCENP, ING3, INO80D, INSIG1, INTS14, INTS15, INTS7, IPO11, IRS2, ISCA1, ISG20, ISOC1, ITGA3, ITGB3, ITGB4, ITGB5, ITGB8, ITPKC, ITPR1, ITPR3, ITPRIP, IVD, JAG1, JAG2, JKAMP, JMJD6, JPH2, JRKL, JUN, JUNB, KANK3, KANSL1L, KCNK2, KCNMB3, KCNQ1, KCTD15, KDM3A, KDM4B, KDM5B, KDM6B, KDM7A, KDR, KGD4, KHDC1, KIAA1549L, KIAA1586, KIF11, KIF20B, KIF24, KIFBP, KIFC3, KITLG, KLF2, KLF6, KLF9, KLHDC7B, KLHL23, KLHL35, KLHL42, KLK5, KMO, KPNA4, KRABD1, KRABD4, KRCC1, KREMEN2, KRR1, KRT10, KRT15, KRT16, KRT17, KRT18, KRT19, KRT38, KRT4, KRT5, KRT6A, KRT6B, KRT8, L3HYPDH, LACC1, LAMA5, LAMB1, LAMB2, LANCL2, LARP4, LARP7, LBP, LBR, LCLAT1, LCMT2, LDHA, LDHD, LDLR, LEMD1, LEPR, LEPROTL1, LGALS1, LHPP, LIAT1, LIF, LIG4, LIMK2, LIPK, LIPT2, LLPH, LMAN1, LMNA, LMNB1, LMO2, LONP1, LOX, LOXL2, LPCAT1, LPCAT4, LPGAT1, LPIN1, LPIN3, LPP, LRIF1, LRP1, LRP5, LRR1, LRRC3, LRRC4, LRRC40, LRRC57, LRRC8B, LRRC8D, LSM10, LSM5, LSS, LTV1, LXN, LYAR, LYPD3, LYPD6B, LYPLAL1, LYRM2, LZIC, MACIR, MACROD1, MACROH2A2, MAFK, MAGEA12, MAGED1, MAGOH, MAGOHB, MAK16, MALL, MAN1A2, MAN2B1, MANF, MAP10, MAP2K2, MAP2K3, MAP3K5, MAP4, MAP7D2, MAP9, MAPDA, MAPK1IP1L, MAPK8, MAPK8IP3, MARCHF2, MARS2, MARVELD2, MARVELD3, MAST1, MAST3, MAT2A, MAT2B, MAZ, MBLAC2, MBNL3, MBTPS2, MCM8, MCM9, MCOLN3, MDM2, MDP1, MED1, MED10, MED15, MED19, MED7, MEPCE, MEST, METAP1D, METTL15, METTL4, MFAP3, MFSD1, MFSD11, MFSD2A, MGMT, MGST1, MICA, MICAL3, MIDEAS, MIDN, MIER3, MILR1, MINK1, MIS18A, MITD1, MIX23, MKKS, MKNK1, MKNK2, MKRN2OS, MLKL, MLLT11, MMADHC, MMGT1, MMP14, MMP15, MMP7, MMS19, MMS22L, MNS1, MNT, MOB1A, MOB3A, MOCS3, MOSPD1, MPG, MPHOSPH6, MPLKIP, MPRIP, MPST, MRM2, MRPL1, MRPL10, MRPL15, MRPL16, MRPL18, MRPL22, MRPL3, MRPL35, MRPL39, MRPL47, MRPL50, MRPL57, MRPS11, MRPS14, MRPS17, MRPS18C, MRPS21, MRPS23, MRPS25, MRPS31, MRPS33, MRPS6, MRS2, MRTO4, MSANTD3-TMEFF1, MSANTD4, MSH2, MSMO1, MSN, MT-ATP6, MT-ATP8, MT-CO3, MTBP, MTCP1, MTERF1, MTERF3, MTHFS, MTIF2, MTMR11, MTMR2, MTMR3, MTMR6, MTMR9, MTNAP1, MTPAP, MTRES1, MTRF1L, MTSS2, MTX2, MTX3, MUC15, MVD, MVK, MVP, MX1, MXI1, MXRA7, MYCN, MYH10, MYH14, MYH9, MYO1E, MYO5B, MYO9B, MYOF, MYZAP, N4BP2, NAA15, NAA30, NAB2, NADK2, NAE1, NAGLU, NANOS1, NAP1L4, NAP1L5, NAV2, NBAS, NBDY, NBEAL2, NBN, NBPF1, NBPF4, NCAPG, NCCRP1, NCMAP, NCOA1, NCOA5, NCOR2, NDC80, NDFIP1, NDFIP2, NDRG1, NDUFA12, NDUFA2, NDUFA8, NDUFAF4, NDUFAF6, NDUFAF7, NDUFB2, NDUFC2, NECTIN4, NEIL3, NEK4, NEK6, NEK7, NFE2, NFE2L1, NFKB1, NFKB2, NFKBIL1, NFU1, NFYB, NFYC, NGEF, NHERF1, NHLRC1, NHSL3, NIPA2, NIPAL2, NIPSNAP1, NKAPD1, NKIRAS1, NKX1-2, NKX3-1, NME6, NMI, NOA1, NOC3L, NOL10, NOL11, NOL12, NOL3, NOL8, NOL9, NOP10, NOP16, NOP2, NOP56, NOP58, NOTCH1, NOTCH3, NPC1, NPIPA7, NPL, NPY1R, NQO1, NR1D1, NR2C2AP, NRAS, NSD1, NSL1, NSMAF, NT5C3A, NUBP1, NUCB1, NUDT15, NUDT19, NUDT4, NUP35, NUP42, NUP50, NUP62CL, NUPR2, NXPH4, NYNRIN, OARD1, OBSL1, OCLN, ODC1, OFD1, OGFOD1, OGG1, OIP5, OLR1, ORC5, ORC6, ORMDL1, OSBPL11, OSTM1, OTUD3, OTUD6B, P2RY11, P2RY6, P4HB, PABIR1, PABIR2, PABPN1, PACRGL, PACSIN2, PADI1, PADI2, PADI3, PAGE2B, PAK1IP1, PALM2AKAP2, PAM, PANK4, PARPBP, PARVA, PAX7, PBDC1, PBK, PBRM1, PBXIP1, PC, PCF11, PCGF5, PCIF1, PCMTD1, PCSK1N, PCSK9, PCYOX1, PDCD5, PDCL3, PDE5A, PDE9A, PDF, PDGFB, PDIA5, PDK1, PDK4, PDLIM2, PDRG1, PDSS1, PDXK, PDZD11, PDZK1IP1, PEDS1, PELI3, PER1, PEX3, PFKFB3, PFKFB4, PFKL, PFKP, PFN4, PGBD1, PGBD2, PGGT1B, PGK1, PGM1, PHF1, PHF11, PHF13, PHF14, PHF20L1, PHF21A, PHIP, PHOSPHO2, PHRF1, PHTF1, PI3, PIGB, PIGM, PIGP, PIGW, PIGX, PIH1D2, PIK3IP1, PIK3R1, PIK3R3, PIM1, PIM3, PIN4, PIP, PITPNM1, PKD1, PKNOX1, PKP2, PLA2G2A, PLCD1, PLCG2, PLD1, PLD3, PLEKHA3, PLEKHG6, PLEKHH3, PLK3, PLOD1, PLPP3, PLPP6, PLSCR4, PLXNB3, PLXND1, PM20D2, PMF1, PNKP, PNMA8A, PNO1, PNPLA3, PNPT1, PNRC1, PNRC2, POFUT2, POFUT4, POGK, POGLUT1, POGLUT2, POGLUT3, POLE2, POLR1A, POLR1B, POLR1F, POLR2C, POLR2G, POLR2J, POLR2K, POLR3B, POLR3C, POLR3H, POMP, POP4, POP5, POPDC3, PPCS, PPFIA4, PPID, PPIL1, PPIP5K2, PPM1J, PPP1R10, PPP1R13L, PPP1R1B, PPP1R3B, PPP1R3E, PPP2CA, PPP2R1B, PPP4R3A, PPT2, PRAG1, PRDM1, PRDM2, PRDM4, PRDX1, PRIM2, PRKAR1B, PRKAR2A, PRMT3, PRMT6, PRMT9, PROC, PROCR, PROM1, PRR19, PRR36, PRR7, PRSS22, PRSS53, PRSS8, PRTN3, PSAT1, PSEN2, PSMA1, PSMA3, PSMA4, PSMC2, PSMD12, PSMD5, PSMG1, PSPC1, PSTK, PTAFR, PTCD1, PTER, PTGS1, PTMA, PTP4A1, PTPDC1, PTPMT1, PTPN20, PTPN21, PTPRF, PTPRH, PTPRJ, PTPRU, PTS, PURB, PUS7, PUS7L, PWP1, PXN, PXYLP1, PYGL, PYM1, PYROXD1, QNG1, QPCT, QPCTL, QRICH2, QSER1, QSOX1, RAB11B, RAB11FIP1, RAB11FIP5, RAB20, RAB22A, RAB23, RAB2B, RAB3A, RAB5IF, RAB8A, RABAC1, RABEPK, RABIF, RAD17, RAD51C, RAF1, RAI1, RAI14, RAMAC, RAPGEF3, RARA, RASA4, RASAL1, RASD1, RASD2, RASSF10, RASSF2, RBBP9, RBL1, RBM15, RBM18, RBM22, RBM26, RBM38, RBM45, RBM4B, RBM8A, RBMXL1, RDH14, REEP1, REEP3, REST, RETREG1, REV3L, REXO4, RFC3, RFXAP, RGS2, RHOB, RHOV, RHOXF1, RHPN1, RHPN2, RIBC2, RIMS3, RINT1, RIOK3, RIPK1, RLIG1, RMDN1, RMDN2, RMI1, RNF113A, RNF139, RNF149, RNF167, RNF170, RNF213, RNF24, RNF6, RNF8, RNFT1, RNMT, RNPC3, ROCK2, RPA2, RPAP2, RPL17-C18orf32, RPP25, RPP25L, RPP30, RPP40, RPRD1B, RPS10, RPS27L, RPS6KA2, RPS6KB1, RPS9, RRAS, RRM2, RRN3, RRP15, RRS1, RTKN2, RTL6, RUSC1, RUSC2, RWDD4, RXYLT1, S100A1, S100A14, S100A2, S100A7A, S1PR3, SAMD10, SAMD9, SAP18, SASH1, SASS6, SAXO4, SAYSD1, SBDS, SBNO2, SCAF8, SCARB1, SCD, SCNM1, SCNN1A, SCO1, SCRN3, SCYL2, SDAD1, SDF2L1, SDHAF2, SDHAF4, SDHD, SDR42E1, SEC11C, SEC14L1, SEC16A, SEC22A, SEC24D, SEC62, SEH1L, SELENOT, SEMA3B, SEMA3C, SEMA3F, SEMA4B, SEMA7A, SENP1, SENP6, SEPTIN5, SERPINA1, SERPINA3, SERPINB1, SERPINB3, SERPINB4, SERPINB7, SERTAD4, SETD6, SETD9, SETDB2, SETMAR, SF1, SF3B4, SFPQ, SFXN3, SFXN4, SGCB, SGK3, SGO1, SGPL1, SGPP1, SH2D3A, SH2D4A, SH3BP1, SH3GL1, SH3PXD2A, SH3PXD2B, SH3RF3, SHB, SHLD1, SHLD3, SIAH1, SIK1, SIKE1, SIRAL1, SIRPA, SIRT1, SKA1, SKA3, SLAMF7, SLC12A2, SLC16A1, SLC16A14, SLC16A3, SLC16A4, SLC16A6, SLC19A2, SLC1A4, SLC1A6, SLC25A13, SLC25A14, SLC25A17, SLC25A19, SLC25A29, SLC25A32, SLC25A37, SLC25A38, SLC25A46, SLC27A1, SLC27A2, SLC27A4, SLC28A1, SLC28A3, SLC29A3, SLC2A1, SLC2A14, SLC2A3, SLC2A4, SLC30A6, SLC30A7, SLC34A2, SLC35B3, SLC35F5, SLC35G1, SLC38A1, SLC38A12, SLC38A2, SLC38A7, SLC38A9, SLC39A6, SLC3A2, SLC41A2, SLC43A3, SLC45A3, SLC49A4, SLC52A3, SLC5A1, SLC5A3, SLC6A6, SLC6A9, SLC7A11, SLC9A3, SLC9B2, SLCO4A1, SLF2, SLITRK6, SLPI, SLX4IP, SMAD1, SMAD3, SMARCA4, SMARCAD1, SMC6, SMIM10L1, SMIM15, SMIM20, SMIM26, SMKR1, SMTN, SNAI1, SNAPC5, SND1, SNRNP25, SNRPE, SNTA1, SNX19, SNX4, SOCS3, SORBS1, SORL1, SP3, SPAG1, SPC25, SPDL1, SPIN1, SPIN4, SPINK1, SPINT1, SPINT2, SPMIP9, SPNS2, SPPL2A, SPRTN, SPTSSB, SQLE, SQSTM1, SREBF1, SREBF2, SREK1IP1, SRRD, SRRM1, SRRM2, SRRT, SRSF1, SRSF10, SRSF2, SRSF3, SRSF6, SRSF8, SS18, SSB, SSBP1, SSBP4, SSH3, SSX2IP, ST6GALNAC6, ST7, ST7L, ST8SIA6, STAC2, STAG1, STAM2, STAMBP, STAMBPL1, STARD7, STARD8, STAT5A, STC1, STEAP3, STEAP4, STIM2, STK10, STK32C, STOML2, STRADB, STX1A, STXBP3, STXBP5, SUCLG2, SUGT1, SULT1E1, SUPT4H1, SUPT7L, SURF2, SUSD1, SUSD2, SUSD6, SUZ12, SVBP, SVIP, SWI5, SWSAP1, SYCE1L, SYCP2L, SYDE1, SYDE2, SYK, SYNCRIP, SYNGR1, SYNJ2BP, SYNM, SYT7, SYVN1, TACO1, TADA2A, TAF15, TAF2, TAF3, TAF7, TAF9, TAF9B, TANC2, TAPT1, TARS3, TASOR, TASOR2, TATDN3, TBC1D14, TBC1D17, TBC1D2, TBC1D8, TBPL1, TBX19, TCAF2, TCAIM, TCEAL1, TCF19, TCF7L1, TCIRG1, TCN1, TCTA, TDP2, TDRD5, TDRD7, TDRKH, TEFM, TENT5A, TENT5B, TENT5C, TESK2, TET3, TEX12, TEX261, TEX30, TF, TFAM, TFCP2, TFDP1, TFPI2, TGFBI, TGM1, TGM5, THAP1, THAP10, THAP12, THAP7, THAP9, THBS1, THEM4, THNSL1, THOC1, THRA, THUMPD1, THUMPD2, TIGAR, TIGD2, TIGD6, TIMCC, TIMM10, TIMM10B, TIMM17A, TIMM23, TIMM8A, TIMM9, TIMP2, TIMP3, TINAGL1, TIPE3, TIPIN, TIRAP, TJP3, TK2, TLCD4, TLCD4-RWDD3, TLE2, TLE3, TLE6, TLK1, TLK2, TLN1, TLR3, TMA16, TMBIM1, TMBIM4, TMCO1, TMED8, TMEFF1, TMEM102, TMEM126A, TMEM126B, TMEM129, TMEM138, TMEM14A, TMEM150A, TMEM178A, TMEM18, TMEM181, TMEM182, TMEM184B, TMEM184C, TMEM185B, TMEM187, TMEM192, TMEM209, TMEM216, TMEM223, TMEM230, TMEM242, TMEM243, TMEM267, TMEM35B, TMEM50A, TMEM62, TMEM69, TMEM70, TMEM74B, TMEM87B, TMPO, TMPRSS11E, TMPRSS3, TMSB10, TMTC3, TMX1, TMX2, TMX3, TNC, TNF, TNFRSF11A, TNFSF9, TNIK, TNIP1, TNNT1, TNPO1, TNS4, TOE1, TOM1, TOM1L2, TOMM40L, TOMM5, TOP6BL, TOR1A, TOR1AIP1, TOR1B, TOX2, TP53I3, TPI1, TPM2, TPRKB, TRA2B, TRAF7, TRAIP, TRAK2, TRAM2, TRAP1, TRAPPC6A, TRAPPC6B, TRIAP1, TRIB2, TRIM16, TRIM23, TRIM33, TRIM39-RPP21, TRIM45, TRIM56, TRIP10, TRIP4, TRMO, TRMT10C, TRMT13, TRMT1L, TRMT2B, TRMT6, TRMT61A, TRMT61B, TRNP1, TRNT1, TRPM7, TRPV4, TRUB1, TRUB2, TSC22D3, TSLIG1, TSLIG3A, TSNAX, TSPAN6, TSPAN9, TSPYL5, TSTD2, TTC13, TTC27, TTC32, TTC4, TTC7A, TTYH3, TUBA4A, TVP23B, TXNDC15, TXNDC9, TXNL4B, TXNRD1, TYW2, TYW3, UBALD2, UBE2A, UBE2D4, UBE2T, UBIAD1, UBLCP1, UBP1, UBR4, UBTD1, UBTF, UBXN2A, UBXN2B, UBXN8, UCN, UFC1, UFSP1, UHRF1, ULBP1, ULBP2, ULK1, ULK2, UMPS, UNC50, UNC5A, UNC5CL, UNG, UPF3A, UPK2, UQCC5, UQCR10, USP1, USP11, USP14, USP16, USP35, USP38, USP45, USP51, UTP11, UTP14A, UTP15, UTP23, UTP4, VARS1, VAX2, VEGFA, VEZF1, VIM, VIPR1, VKORC1, VKORC1L1, VMA21, VPS13D, VPS33A, VPS36, VPS4B, VTA1, VTI1A, WAC, WASF2, WASHC2A, WBP2, WBP4, WDCP, WDR12, WDR35, WDR36, WDR53, WDR54, WDR5B, WDR6, WDR76, WDR77, WDR91, WDTC1, WFS1, WHRN, WRN, WTAP, WWC1, XAB2, XPA, XPO1, XPO4, XRCC2, YAE1, YEATS2, YJU2, YPEL2, YTHDC2, YY2, ZBED3, ZBED5, ZBED8, ZBED8L, ZBTB1, ZBTB14, ZBTB2, ZBTB24, ZBTB26, ZBTB33, ZBTB35, ZBTB44, ZBTB7B, ZC3H14, ZC3H8, ZC3HAV1, ZC3HC1, ZCCHC10, ZCWPW1, ZDHHC16, ZDHHC20, ZDHHC21, ZDHHC23, ZDHHC4, ZDHHC5, ZDHHC6, ZFAND4, ZFP1, ZFP3, ZFP36L1, ZFP41, ZFP57, ZFP69, ZFP69B, ZGLP1, ZHX1, ZIC1, ZIC5, ZMPSTE24, ZMYND11, ZNF100, ZNF112, ZNF124, ZNF140, ZNF143, ZNF146, ZNF165, ZNF181, ZNF189, ZNF202, ZNF212, ZNF234, ZNF257, ZNF30, ZNF300, ZNF302, ZNF32, ZNF326, ZNF33B, ZNF346, ZNF347, ZNF354A, ZNF354C, ZNF367, ZNF37A, ZNF391, ZNF395, ZNF43, ZNF467, ZNF480, ZNF485, ZNF493, ZNF514, ZNF524, ZNF526, ZNF552, ZNF555, ZNF566, ZNF569, ZNF572, ZNF576, ZNF577, ZNF581, ZNF582, ZNF583, ZNF584, ZNF587B, ZNF594, ZNF605, ZNF621, ZNF626, ZNF644, ZNF66, ZNF662, ZNF674, ZNF681, ZNF682, ZNF692, ZNF706, ZNF708, ZNF714, ZNF721, ZNF738, ZNF750, ZNF761, ZNF763, ZNF770, ZNF772, ZNF775, ZNF780A, ZNF780B, ZNF782, ZNF789, ZNF800, ZNF813, ZNF829, ZNF841, ZNF85, ZNF860, ZNF879, ZNF888, ZNF93, ZNHIT6, ZSCAN12, ZSCAN26, ZSCAN31, ZSCAN4, ZSCAN5A, ZSWIM4, ZSWIM8, ZWILCH, ZWINT, ZYG11B, ZZZ3

Column: 13046_2025_3512_MOESM20_ESM.xlsx-DEGs_NaLac_vs_NC-Gene_Name
Genes (1168): A2M, ABCA3, ABCB10, ACAA2, ACAT2, ACLY, ACOT7, ACOX3, ACSS2, ACTB, ACTN1, ACTN4, ADA, ADAMTS1, ADCY7, ADI1, ADORA1, ADORA2A, ADRB2, AGAP5, AGR2, AHDC1, AHR, AIF1L, AK1, AK4, AK5, AKAP17A, AKR1B15, AKR1C1, AKR1C2, AKR1C3, ALAD, ALDH3B2, ALDH8A1, ALDOA, ALG2, AMD1, AMOT, ANKRD13B, ANKRD22, ANKZF1, ANLN, ANO1, ANO6, ANPEP, ANXA1, ANXA6, ANXA8, ANXA8L1, AP1B1, AP4E1, APAF1, APBB3, APLP1, APOBEC3C, ARC, AREG, ARHGAP11A, ARHGAP28, ARHGAP31, ARHGAP8, ARHGDIB, ARHGEF19, ARHGEF6, ARID3A, ARRB1, ARRDC3, ART3, ASAP3, ASB9, ATAD2, ATF3, ATL1, ATP1A1, ATP1B1, ATP2A2, ATP2B1, ATP6V1A, ATP6V1B1, ATP6V1C2, ATP8B2, AURKA, AVEN, B3GALT6, B4GALT5, BAG3, BARD1, BCAM, BCL11B, BCL6, BCO1, BEX2, BHLHA15, BHLHE40, BHLHE41, BIRC3, BLM, BLVRB, BNIP3, BRI3BP, BRINP2, BRIP1, BRWD3, BUB1B, C11orf86, C15orf62, C17orf67, C1QTNF1, C1orf115, C1orf216, C2CD4A, C3, C5orf46, C8orf58, C9orf40, CA11, CA9, CABLES1, CALML5, CALR, CAMK2N1, CAMK2N2, CANX, CAP2, CAPG, CAPN13, CAPN14, CAPN8, CARD10, CARD14, CARHSP1, CASP14, CASP6, CAT, CAV1, CBX2, CC2D1A, CCDC149, CCDC160, CCDC71L, CCL2, CCN2, CCNA1, CCNA2, CCNB1, CCNB2, CCND1, CCNE1, CCNF, CCNP, CD109, CD14, CD177, CD22, CD55, CDA, CDC20, CDC25C, CDC42BPG, CDC45, CDCA2, CDH24, CDK1, CDK2AP1, CDK5, CDK6, CDKN1A, CDKN2B, CDKN2C, CDPF1, CEACAM19, CEACAM6, CEBPD, CEBPG, CELF4, CENPI, CENPW, CEP57L1, CFB, CFD, CFI, CGN, CHAF1A, CHI3L1, CHORDC1, CHST14, CIMIP2C, CISD2, CKB, CKMT1A, CLCF1, CLCN3, CLDN1, CLDN10, CLDN4, CLDN8, CLGN, CLIP4, CLMB, CLSTN3, CLTRN, CMIP, CNFN, CNIH2, CNN3, CNTNAP3, COL18A1, COL1A1, COL23A1, COX7A2L, COXFA4L2, CP, CPLX1, CPOX, CPPED1, CRABP2, CRACDL, CREG1, CRELD1, CRELD2, CRYBG2, CTDSP1, CTNNB1, CTPS2, CTSL, CTSS, CXCR4, CXXC4, CYB5A, CYB5R2, CYBRD1, CYP1A1, CYP1B1, CYP26B1, CYP4B1, CYP4X1, CYP4Z1, DAD1, DAPK1, DAPP1, DBNDD1, DBP, DCLRE1A, DCLRE1B, DCPH1, DCTPP1, DDC, DDIT3, DDX59, DEFB1, DEGS1, DENND2B, DENND2D, DEPP1, DERL2, DHCR24, DHRS13, DHRS7, DIXDC1, DKK1, DLG4, DLGAP5, DMGDH, DNA2, DNAJA4, DNAJB1, DNAJB11, DNAJB4, DNAJB9, DNAJC1, DNAJC10, DNAJC3, DNHD1, DNMT1, DNMT3B, DPYD, DSCC1, DTL, DTX4, DUSP1, DUSP6, DYNC2I2, DYRK3, DZIP3, E2F1, E2F2, E2F8, ECE1, ECT2, EDEM2, EDN2, EEF1A1, EEIG2, EFEMP1, EFNA3, EGLN1, EGLN2, EGLN3, EGR1, EHD2, EHMT2, EIF2A, EMC2, EML3, EMP2, EN1, ENG, ENO1, ENOX2, ENTREP3, EPB41L2, EPHA1, EPHA4, EPHB3, EPHB6, ERAP1, ERCC6L, ERLEC1, ERO1B, ERP44, ESAM, ETV1, ETV4, ETV6, EVA1A, EXO1, EXPH5, F12, FAAH2, FAM162A, FAM167B, FAM3C, FANCI, FANCL, FASN, FBXO2, FBXO46, FBXW10, FBXW10B, FFAR1, FIBIN, FICD, FILIP1, FKBP2, FLNA, FLNB, FLRT1, FLRT3, FN1, FNBP4, FOLR1, FOS, FOSB, FOSL1, FOXI1, FOXO6, FOXQ1, FRK, FRMD3, FRMD4A, FRRS1, FSCN1, FTH1, FTL, FXYD3, GABARAPL1, GABRR2, GADD45A, GADD45G, GAMT, GAS1, GAS7, GBP1, GBP2, GCHFR, GCLC, GCLM, GDF11, GDF15, GFPT2, GGT1, GGT6, GINS1, GINS2, GINS4, GJA5, GJB2, GLB1L2, GLCE, GLTP, GLUD1, GLUL, GMIP, GMPPA, GMPR, GNE, GOLGA6L9, GPAT3, GPATCH4, GPCPD1, GPI, GPNMB, GPR137, GPR143, GPR157, GPR160, GPRC5B, GPSM2, GPSM3, GRAMD1C, GRIP1, GSDMC, GSE1, GSN, GTPBP2, GTSE1, GUCY1B1, H1-2, H1-4, H2AC11, H2AC18, H2AC19, H2BC11, H2BC21, H3-3A, H3C3, HAUS1, HAUS8, HBEGF, HCAR1, HCFC1R1, HELLS, HERC5, HERPUD1, HESX1, HFE, HILPDA, HIP1R, HJURP, HK1, HK2, HKDC1, HLA-DOB, HLTF, HM13, HMGN3, HMMR, HMOX1, HNMT, HOXA1, HOXC11, HPRT1, HRK, HSD17B1, HSD17B6, HSD3B7, HSF2BP, HSP90B1, HSPA13, HSPA1A, HSPA1B, HSPA1L, HSPA2, HSPA5, HSPA6, HSPA8, HSPBAP1, HSPD1, HSPH1, HTR1D, HYOU1, HYPK, ICA1, ID1, ID2, ID4, IDH1, IFITM1, IFITM2, IFNGR2, IGFBP3, IGFBP4, IGFBP5, IGFBP6, IKBKE, IL17RE, IL22RA1, IL22RA2, IL27RA, IL33R, IL6, INA, INCENP, IPMK, IRF1, IRF2, IRX3, IRX5, ISYNA1, ITGA5, ITPR1, JPH2, JUN, JUNB, JUP, KANK2, KAT2B, KCNC4, KCNE2, KCNK2, KCNK5, KCNMB4, KCNS1, KCTD6, KDELR3, KDM3A, KDR, KHK, KIAA0753, KIAA1549, KIAA1549L, KIF11, KIF14, KIF18B, KIF20A, KIF3C, KIF4A, KIFC1, KIFC3, KITLG, KIZ, KLF12, KLF2, KLHDC7B, KLHL29, KLK10, KLK6, KLRF1, KMO, KPTN, KREMEN2, KRT14, KRT15, KRT16, KRT19, KRT38, KRT5, KRT6B, KRT8, KRTCAP2, L1CAM, L3HYPDH, LAMB3, LAMC2, LAMP3, LAPTM4B, LARP1B, LARP6, LCN2, LDAF1, LDB1, LDHA, LGALS1, LGALS12, LHX2, LIG1, LIPG, LIPK, LITAF, LMAN1, LMNB1, LMNB2, LNP1, LNPK, LOXL2, LPCAT4, LRFN1, LRP1, LRP5, LRRC20, LRSAM1, LURAP1L, LXN, LY6D, LZTFL1, MAB21L4, MAGED1, MAGI3, MAGT1, MALL, MAML2, MAMLD1, MAN1A2, MANF, MAP1B, MAP1LC3B, MAP2, MAP3K5, MAP3K6, MAPK6, MARCHF2, MARCHF3, MAST1, MAT1A, MAZ, MB, MBOAT2, MCFD2, MCM10, MCM2, MCM3, MCM5, MCM6, MDFIC, MDP1, MED12, MEF2B, MELK, MERTK, MEX3A, MFGE8, MIA2, MIA3, MILR1, MINDY1, MKI67, MLKL, MLLT11, MME, MMS22L, MOB3A, MOCOS, MON1B, MPV17L2, MPZL2, MRAP2, MREG, MRM1, MRPL16, MRPL30, MSMB, MSN, MSTO1, MTDH, MTHFD1, MTURN, MUC1, MUC15, MVP, MYB, MYBL2, MYCBP, MYCN, MYDGF, MYEOV, MYH9, MYORG, MYPN, MYPOP, MYRFL, NAA40, NACA, NALCN, NAMPT, NANOS1, NANS, NBEAL2, NCAM1, NCAPD2, NCAPD3, NCAPG, NCAPH, NCCRP1, NDC80, NDRG1, NDUFAF2, NECTIN4, NEDD4, NEIL3, NEK2, NEK6, NES, NEU3, NEURL1B, NEURL3, NFYB, NHERF2, NIBAN1, NLGN2, NMU, NOTCH3, NPIPB6, NPIPB9, NQO1, NR1D1, NRGN, NRM, NRP1, NT5DC4, NTHL1, NUCB1, NUCB2, NUDT13, NUDT8, NYNRIN, OAS1, OAS3, OGFRL1, OLR1, OPN3, ORC1, OS9, OSBP2, OSGIN1, OSMR, OSTM1, OVGP1, OVOL1, P2RY2, P2RY6, P4HA1, PACSIN1, PADI1, PADI2, PADI3, PALM, PALM3, PAPSS1, PAQR4, PARP16, PBK, PCGF2, PCNA, PCNT, PDE4B, PDE5A, PDE7A, PDGFB, PDIA3, PDIA4, PDIA6, PDK1, PDK3, PDLIM5, PDSS1, PDZD2, PEA15, PEX12, PFDN2, PFKFB4, PFKP, PGAM1, PGAM4, PGK1, PGLYRP4, PGM3, PHEX, PHF19, PHF6, PI3, PIGA, PIGK, PIGW, PIK3IP1, PIK3R1, PIMREG, PKM, PLAC8L1, PLAU, PLBD1, PLCB3, PLCH1, PLCXD1, PLD6, PLEKHB1, PLIN2, PLIN3, PLK1, PLK2, PLOD1, PLOD2, PLSCR1, PLSCR4, PLXND1, PMAIP1, PNPLA6, POFUT4, POLA1, POLD1, POLD3, POLE2, POLH, POPDC1, POPDC3, POU2F1, PPFIA4, PPIB, PPIL3, PPIL6, PPP1R13L, PPP1R15A, PPP1R1B, PPP1R3C, PRADC1, PRKAA2, PRKAR2B, PRKCZ, PRKDC, PROM2, PRR15L, PSCA, PSG4, PSG5, PSG9, PSRC1, PTGS1, PTPN13, PTPRF, PXDC1, PXK, PYCARD, PYGL, QPRT, QSOX1, RAB11A, RAB23, RAB26, RAB39B, RAB3A, RAB3D, RAB3IL1, RAC3, RACGAP1, RAD51, RAD54L, RAP1GAP, RASA4B, RASD1, RASD2, RASSF10, RASSF2, RASSF7, RBBP6, RBBP8NL, RBM12, RBM14, RBM15, RBM24, RBM3, RCAN3, RCOR2, RDH10, RDM1, RECQL4, REPS2, RFC3, RFX5, RGL1, RGPD1, RGS16, RGS2, RGS20, RHBDL2, RHOBTB3, RHPN2, RIBC2, RIC1, RIGI, RMI1, RMI2, RNF122, RNF19B, RNF223, RNF24, ROPN1B, ROS1, RRM1, RRM2, RTN3, RTN4IP1, RUMY3, RUMY4, RUNX1, RUNX3, S100A1, S100A2, S100A3, S100A4, S100A5, S100A7, S100A7A, S100A8, S100A9, S100P, S1PR5, SAA1, SACK1D, SAMD1, SAP30, SBK1, SCEL, SCFD1, SCGB2A2, SCNN1A, SDF2L1, SEC11C, SEC14L4, SEC24D, SEC61B, SEC61G, SEC63, SEL1L, SEL1L3, SELENBP1, SELENOP, SELENOS, SEMA3F, SEPHS2, SEPTIN8, SERP1, SERPINB7, SERPINE2, SERPING1, SETBP1, SETX, SF3B3, SFXN3, SGCD, SGK3, SGPP2, SGTB, SH2B2, SH3BGR, SH3BP1, SH3PXD2A, SH3RF2, SIPA1L2, SIRPA, SIX3, SKA1, SKP2, SLC12A2, SLC13A3, SLC16A2, SLC16A4, SLC22A15, SLC22A23, SLC25A45, SLC25A6, SLC28A3, SLC2A10, SLC2A14, SLC2A3, SLC33A1, SLC34A2, SLC3A2, SLC43A2, SLC44A2, SLC44A3, SLC46A3, SLC52A3, SLC6A12, SLC6A14, SLC6A6, SLC7A11, SLCO4A1, SLFN5, SLPI, SMARCA1, SMC2, SMIM14, SMOC1, SNAI1, SNCG, SNX10, SOCS4, SORBS1, SORD, SORL1, SOSTDC1, SOX4, SPAG5, SPAST, SPATA24, SPC24, SPC25, SPCS2, SPHK1, SPIN4, SPIRE1, SPRYD3, SPTBN2, SPTSSA, SQOR, SQSTM1, SRD5A3, SRPRA, SRXN1, SSR2, SSR3, ST8SIA1, ST8SIA6, STAC2, STAP2, STARD4, STARD8, STAT3, STC1, STEAP4, STK10, STT3A, STX3, STX5, SUN3, SUSD2, SUSD4, SYBU, SYDE1, SYNGR1, SYNJ2, SYT12, SYTL3, TACSTD2, TAF1D, TARS3, TBCD, TCF19, TCHH, TCN1, TCN2, TEAD2, TENT5C, TES, TET1, TF, TFPI, TGFB2, TGFBI, TGM1, THAP9, TICAM2, TIMM17A, TIMP2, TJP3, TLCD2, TM7SF3, TMC5, TMED7, TMED7-TICAM2, TMED9, TMEM100, TMEM102, TMEM109, TMEM140, TMEM14A, TMEM238L, TMEM31, TMEM39A, TMEM45A, TMEM52B, TMEM63A, TMOD1, TMPRSS11E, TMT1A, TNFAIP2, TNFRSF10B, TNFRSF10D, TNFRSF11A, TNFRSF21, TNFSF13, TNNT1, TNS1, TNS2, TNS3, TNS4, TOMM6, TOP2A, TP53, TPM3, TPX2, TRAM1, TRERF1, TRIB2, TRIM14, TRIM39-RPP21, TRIM6, TRIP10, TRMT2B, TRPV4, TRPV6, TSC22D3, TSLP, TSPAN1, TSPAN15, TSPAN33, TSPYL2, TTPA, TTYH3, TUBA1A, TUBB, TUBG2, TWF2, TWIST2, TXLNB, TXNDC11, TXNRD1, TYMS, UBASH3B, UBE2J1, UBE2T, UCP2, UFM1, UGDH, UHRF1, UNC5CL, UPB1, UPP1, USO1, USP16, USP18, UST, VANGL2, VCL, VDR, VGLL1, VIM, VNN1, VOPP1, VPS26A, VSNL1, VWA1, WARS1, WDHD1, WDR54, WDR76, WIPI1, WNT4, WSB1, WT1, YIPF6, YJEFN3, YTHDF3, ZBED8, ZBTB21, ZBTB4, ZBTB7C, ZC3H4, ZFAND2A, ZFTA, ZFYVE19, ZIC1, ZMYM3, ZMYND8, ZNF165, ZNF254, ZNF302, ZNF395, ZNF512, ZNF552, ZNF554, ZNF641, ZNF69, ZNF691, ZNF7, ZNF77, ZNF775, ZSCAN31
